Paper: PMC4240464
Gene lists read by software from the paper's tables and supplementary files (Rummagene). Names were converted to human gene symbols, whatever the organism studied; row order is not kept.

Column: febs0280-4876.nxml--Chemokine
Caption: were, respectively, 100 and 7 times higher than those of Evasin-4 (Fig. 4B and **Table 5**)  Inhibition of chemotaxis by Fc constructs. IC50 values. Data are presented as mean of at least two experiments ± SD. n.d., not determinedCCL5CCL8CCL11CCL13CCL22CCL24
Genes (6): CCL24 CCL5 CCL13 CCL8 CCL11 CCL22

Column: febs0280-4876.nxml--Unnamed_0
Genes (22): CCL21 CCL7 CCL3 CCL24 CCL23 CCL22 CCL13 CCL17 CCL25 CCL16 CCL19 CCL14 CCL4 CCL11 CCL8 CCL26 CCL2 CCL18 CCL20 CCL27 CCL1 CCL15
